Paper: PMC3909937 (part 1 of 3)
Source: Rummagene, which extracts columns of genes from supplementary tables. Genes are given as human symbols even where the study used another organism, and not in the table's order.

Column: 1471-2164-15-74-S3.xlsx-SW480_only-gene
Caption: Venn-like diagram are listed in separate tabs in the Additional files 1, 2 and **3**  Additional file 3: Table S3Results of the DNA microarray analysis (focusing on genes encoding bHLH proteins). DLD1, SW480, and LS174T cells were treated with siRNA or shRNA targeting beta-catenin. Microarray data was re-analyzed focusing our analysis only on the 96 bHLH proteins listed in the PFAM database. Using the Biovenn software, genes that are regulated similarly in two or three cell lines were identified and listed under separate tabs. Accordingly, genes that are differentially expressed in only one cell line were listed in a separate tab labeled with the name of the cell line  Click here for file
Genes (12): HEYL, FERD3L, ID2, HEY2, TCFL5, HEY1, MXI1, ARNT2, TAL1, HAND1, NPAS2, TWIST2

Column: 1471-2164-15-74-S3.xlsx-LS174T_only-gene
Genes (14): MXD3, ID1, SREBF1, USF3, SREBF2, TFEB, ID3, ID4, MAX, MXI1, ID2, SIM2, TCFL5, ATOH8

Column: 1471-2164-15-74-S3.xlsx-SW480_LS174T_only-gene
Genes (14): MLXIPL, MITF, AHR, BMAL2, BHLHE41, AHRR, MYCL, MLXIP, HES1, HES6, BHLHE40, TCF3, ARNT, TCF12

Column: 1471-2164-15-74-S2.xlsx-SW480_only-gene
Caption: of each Venn-like diagram are listed in separate tabs in the Additional files 1, **2**  Additional file 2: Table S2Results of the DNA microarray analysis (focusing on known β-catenin target genes). DLD1, SW480, and LS174T cells were treated with siRNA or shRNA targeting β-catenin. Microarray data was re-analyzed focusing our analysis only on the list of these 66 previously published β-catenin target genes. Using the Biovenn software, genes that are regulated similarly in two or three cell lines were identified and listed under separate tabs. Accordingly, genes that are differentially expressed in only one cell line were listed in a separate tab labeled with the name of the cell line  Click here for file
Genes (14): BAMBI, FSCN1, ID2, JUN, EPHB3, ENC1, TNC, CLDN1, PLAU, SGK1, JAG1, DKK1, L1CAM, BMI1

Column: 1471-2164-15-74-S2.xlsx-LS174T_only-gene
Genes (16): S100A4, BIRC5, DNMT1, CLDN1, SMC3, MYCBP, SRSF3, CCND1, JAG1, EPHB3, FOSL1, NEDD9, VEGFA, ID2, TCF4, EPHB2

Column: 1471-2164-15-74-S2.xlsx-DLD1_SW480_only-gene
Genes (5): NEDD9, FGF18, TCF4, ABCB1, CD44

Column: 1471-2164-15-74-S2.xlsx-DLD1_LS174T_only-gene
Genes (7): LGR5, BMP4, ENC1, LAMC2, LEF1, SOX9, MYB

Column: 1471-2164-15-74-S2.xlsx-SW480_LS174T_only-gene
Genes (5): DKK4, YAP1, PLAUR, HES1, PPARD

Column: 1471-2164-15-74-S2.xlsx-DLD1_SW480_LS174T_only-gene
Genes (6): S100A6, ASCL2, SP5, MYC, NOTCH2, AXIN2

Column: 1471-2164-15-74-S2.xlsx-DLD1_SW480_complete-gene
Genes (11): NEDD9, ABCB1, SP5, TCF4, MYC, ASCL2, NOTCH2, S100A6, FGF18, CD44, AXIN2

Column: 1471-2164-15-74-S1.xlsx-DLD1_only-gene
Caption: in colorectal cancer cell lines, we analyzed the expression of β-catenin target genes in DLD**1**  Additional file 1: Table S1Results of the DNA microarray analysis (all genes). DLD1, SW480, and LS174T cells were treated with siRNA or shRNA targeting beta-catenin. Differentially expressed genes were identified using DNA microarrays as described in Materials and Methods. Using the Biovenn software, genes that are regulated similarly in two or three cell lines were identified and listed under separate tabs. Accordingly, genes that are differentially expressed in only one cell line were listed in a separate tab labeled with the name of the cell line  Click here for file
Genes (540): RRP15, UTP15, ZFAND5, SYK, STOM, MYD88, LPCAT4, ZGRF1, ZDHHC13, LYRM7, NASP, DNAJB2, RASSF10, MPND, ZNF703, SLC6A20, BEAN1, B4GALNT1, AHCY, RETSAT, USP45, DAB2, DOP1B, MICAL2, DLC1, SGCB, TANC2, OXA1L, PSCA, SULT2B1, TDP2, CXCL10, DDHD1, UBXN2A, MAPRE3, GTF2IRD1, CSNK1A1, ADRB2, CADPS, FBXO32, TMEM127, APEX1, RHBDL1, DNASE1, ST3GAL4, FAM3B, WDR12, BRAF, MSMO1, ELAVL2, RNF40, ANKIB1, NXPE1, SMYD2, B4GALNT3, ASTN2, PRICKLE2, NAP1L5, OAS2, WNT5A, ZNF593, MAN2A1, FBXO4, CMPK2, DDX10, RHOV, PCP4, CXCL3, DAPK1, ATP6V1C2, PLA2G2A, TNFAIP8, TBL1XR1, DAPK2, HDAC9, NOB1, SETMAR, SLC43A1, PUS7, RAPGEFL1, PPAT, TMEM141, TRMT6, GAS7, IMPDH2, ZNF211, TLCD2, RRS1, STOX1, COL21A1, ELP2, LYRM1, CABLES1, DNM2, TBX3, FARSB, PWWP2B, ZC3H12C, ANKRD18A, GRHL1, PLAAT2, SLAMF6, RASSF6, EVA1A, PRPF19, RHBDL2, AKNAD1, SLC4A11, TMPRSS4, PNO1, CRAT, B4GALT6, PLA2G7, RPUSD4, DENND10, PHLDB3, GOLM1, SCEL, DIPK2A, BSG, AIRIM, RNF125, RNF24, GPATCH2, INSIG1, PCCA, HADH, BPNT2, CCL20, LPAR1, SLC2A8, IGFL1, ZHX3, FGFBP1, NECTIN3, TIMM9, PHB1, RCAN3, DMD, BLVRA, GDPD3, USP36, NPM1, OSBPL10, BMP2, SNCAIP, HS3ST3B1, PSG5, SLC48A1, PON2, SLC2A1, NEK6, TOMM20, CSRP1, STAMBPL1, TMX4, RRP12, KCNK1, STK17B, APH1B, MRPS30, KRT4, GRB14, IMP4, SLC18B1, NAPA, EEF1D, LTV1, CKB, WDR75, FJX1, TWSG1, DMAC1, LRRC75B, FAM171B, KCTD5, COX20, SKIL, DCAF13, FAM86B1, SECTM1, PTGS2, DCST1, GLUL, PRKAR2B, GNAS, ST6GALNAC2, MX2, NDUFAF2, KDSR, P3H2, TMCC3, PPFIBP1, APOBEC3F, C1QBP, IL17RD, CCDC150, HSF2, CAD, NARS2, IFITM1, CCNJL, PF4, SASH1, PLK2, FOXP4, STON2, MB, RAPGEF2, DCLK2, DIMT1, CDX2, ATP2A3, SEMA3C, FOXN1, CYP1B1, TUFT1, DISP2, HK2, RIOK3, MYCN, METTL8, TMEM54, PHTF2, CHRM3, DCBLD1, NT5DC4, RHOBTB3, CLU, ZNF704, AIMP2, NDP, LPCAT3, QSOX1, IGSF9, ALDH6A1, DPH5, HEATR1, SGK2, ZNF185, CGN, OR5I1, ZPR1, SMURF1, GPA33, PSAPL1, PRKD3, KIAA0319, NRXN3, CXCL5, KCNQ5, GRAMD4, DSTN, CLOCK, EID3, E2F5, JAK2, ARL2BP, SSPN, SERTAD3, ZNF280C, DAPP1, SDR16C5, SERTAD4, QTRT1, DDX60L, CCL5, SIPA1L3, ELOVL6, CDC50B, FOXO3, METTL1, TAOK3, ARPC1A, NMNAT3, TIPIN, TNFRSF21, ABCE1, PLEKHF2, DDR1, KCNV1, TRAP1, TC2N, CAB39, TSEN2, RAB21, SLC35E1, H2BC9, MRPS27, KIAA1586, CASZ1, MIER3, GART, MTAP, WDR43, JARID2, TSPAN2, METAP1D, GAB1, ZFYVE21, GJB6, KIT, TMPRSS2, TMEM37, RALGPS2, ENTREP2, RALB, KLF12, NOL8, TOP1MT, QTRT2, SLC51B, SUSD6, MYH10, SLK, TJP1, DUSP2, MIPEP, PDPN, CLCN5, REPS2, CTSC, GRHL3, G6PD, WWC1, NOAZFP, UBE2W, OLFML3, HMGA2, METRNL, NPEPPS, SCNN1G, HOOK3, MTR, PCSK9, KIF16B, TLE4, ARHGEF3, UPK3B, PRMT3, ENPEP, MUC20, ZDHHC7, AFAP1L2, CERT1, TMEM200A, ODAM, MX1, DHCR24, TCF4, VDAC1, VAMP5, EN2, RTKN, PDE5A, CLTA, CYBRD1, MRPS25, SEMA4B, TRMT1, RNASE4, GLTP, FUT3, ACSM3, GAN, SOCS2, SH3PXD2A, UST, POLR1C, FGD4, MCCC2, KCNE3, NUCB1, TSPAN15, DDAH2, CXCL2, LY6G6C, RFFL, KICS2, ATP1B3, NOC3L, DYRK2, WFS1, AAK1, BICC1, PUM3, CXCL1, FRMD5, CACHD1, TRIM16, GNA14, OCLN, THNSL1, CLNS1A, NHSL3, NOPCHAP1, SLC52A3, FN1, ALOXE3, EIF2B3, FDX2, CARMIL2, NPC1, DDX21, IGFL2, HHIP, CXCL11, HSD3B1, WDR3, ETV5, STT3B, ZNF239, C6orf132, ST3GAL5, NAF1, ZNF485, NECTIN4, COPA, EPN3, MRPL15, DOCK4, LMBRD1, ARHGAP30, ACTR2, EXOC2, EIF5A2, ZC3HAV1, ZDHHC20, SLIT1, UQCC5, RBBP8, CST7, UGGT2, NFIX, KCNK6, RFX5, ZCCHC2, SMAD3, WDR4, EVA1C, SYT17, PLEKHG4, FEM1C, NIPA1, ST6GALNAC4, SRM, SAMD3, FMNL3, NFKBIA, C6orf58, HACD2, ANKRD28, SMIM5, MAD1L1, KPNA3, SCRN1, GTF3A, TNC, ANG, TACSTD2, NADK2, MRPL46, CDS2, H1-2, SNX13, FA2H, UTP18, SLC44A2, EPB41L2, GPR37, OVOL1, ANAPC1, SPRY1, TFR2, ABCC5, CISD1, EEF2KMT, MBOAT2, VGLL3, IFNLR1, RBP4, GPR137C, RGL1, TMEM64, CHKA, GCLM, STEAP1, VIPAS39, RGCC, MINK1, ARSL, PIGW, ABCG1, ALKBH8, HMGCS1, KLK6, WSB1, DHX37, CHST3, CNNM4, GPX1, CERK, GTPBP4, SPINK5, LRRN1, KIRREL1, COBL, DMRT1, FAM161B, ERBB2, KAT2A, TMOD3, DYNC1I1, CXCL16, PRSS35, NIPAL3, TRMT13, CD274, ARHGAP17, TMEM221, SCD, WFDC10A, GLI4, PRDM1, WNT4, CYP4F3, CHI3L1, PAGR1, CADM1, OXGR1, RHBDF2, NPM3, CALML4, PPL, MYH14, PCK1, TIMM13, PARM1, IKZF2, ABHD17C

Column: 1471-2164-15-74-S1.xlsx-SW480_only-gene
Genes (1464): ZCCHC18, PRF1, WDR73, MTURN, PTAR1, H2AC15, DDX31, FBXO41, TLE3, JPH3, KANK4, KRT23, B3GLCT, HSPA12A, PPP1R9A, WIPI2, MLH1, WLS, FPGT, SOCS1, SULF2, SAMD4A, PRKX, SLC16A2, TRIM13, H2AC25, MEST, ANO1, HMG20B, HP1BP3, TENM2, POLR1D, STAMBPL1, LSMEM1, DDX52, GJA5, NSD2, CD58, KIZ, H2AZ2, RBSN, LRP2, RNF213, CCDC15, TWIST2, MELTF, NGLY1, ERGIC2, COL4A2, ELK3, FIGNL1, MYO15B, CD8B, CLDN11, HEYL, WNT6, ATP8B2, FKBP11, RARRES2, GPAA1, CDK15, PLAU, SDC3, MAP3K3, TMEM185B, RRP7A, GJB1, PVALB, CRACR2A, AURKA, GCA, TRIM11, INSR, TMEM131, STC2, NKAIN1, GXYLT2, ABLIM3, CEBPD, EIF3J, TGFBI, IL1RAP, ERAP1, CUL2, F8, PRDX5, ITGA9, ZW10, PODXL2, SPIN4, TMEM242, STYXL1, TFPT, ZDHHC22, NR4A1, RAB11FIP1, HTRA1, MBNL2, HHAT, NBEA, ACVR1, SPRY1, MAGED2, PMP22, NAP1L4, CNTRL, CDKN1A, ZNRF1, NAA50, PHLDB1, TCF19, VAMP4, H3C10, IKBKE, CCR7, MPG, LPCAT2, ASS1, EPS15, KL, CLN6, BCAN, MLYCD, MYBL1, PLPP3, ARHGEF40, ETV1, TAPBP, PPP1CB, IRF2BPL, L3MBTL3, CREB1, TTLL7, CEACAM21, RAD23A, FUT4, RXRA, KIAA1958, RAD1, ALKBH6, PRR9, HECTD2, CHRNA3, BBLN, PDCD2, RPS6KA5, PLEKHM3, COX5B, SPNS2, FAM53C, FCHSD1, VANGL1, IGFBP7, TMPRSS3, TRIM27, MUCL1, CEP112, MRNIP, KIF16B, RAPH1, TPRG1L, DNAJC18, GGCX, H2BC5, ANK2, MFAP2, L3MBTL1, MTFR2, SLC47A1, H2BC12, GALNT12, GTF2A1, KRT5, CTH, UBXN8, EED, GDPD5, FGF20, VMP1, ACTN1, TOX2, PARP11, DDHD1, SGO1, SNX25, IDH3G, CENPK, MPZL2, RBMXL2, TMTC4, ARAP3, NT5DC4, ADAMTS8, PAX6, EIF2B4, RACGAP1, TFDP2, DEPDC1B, CALU, DCAF10, KANK2, SLC5A3, HOXD9, MAMLD1, CABP5, RLBP1, SLC30A2, PSG4, PHKA1, SPAG5, ALK, CEP63, TLL2, CACUL1, WDR54, NPW, CANT1, CDK7, TTC29, CRABP1, THAP5, THEMIS, BARD1, MAFG, GRK5, IER2, ZNF502, ZFYVE28, CNBD2, IGFBP3, LGALSL, RRM2, IRAG1, H2BC9, RCAN1, NAGA, MBD4, MTNR1A, MORC4, DNAJB6, PLTP, MPRIP, PLIN3, SUPT20H, LMF1, AP3B2, DEFA5, HPS3, ENOSF1, PAX8, CLIP2, TKTL1, PPP2CA, WBP1L, MAPDA, MPZL3, PCLAF, TPM2, ATP13A3, OTULINL, ZCCHC24, FBXO4, PPP1R7, LIMCH1, ZNF114, ARHGEF12, MGST1, BMI1, FOXL1, AKT3, C16orf54, MIA, RABGGTB, SHOC1, SERPINI1, REM2, BCAS4, SH3BP5, SLC24A4, SLC46A1, MID1, XRCC5, SSBP3, TRIB1, PADI1, ELOB, RIMKLB, TNFRSF1A, DHX30, NOD2, PC, P2RX5, PLEKHH1, DBP, C11orf58, NEURL1B, STAT2, PLPPR4, TGFBR3, LETM2, PBX4, SEC61A1, HSD3B1, GPC4, F3, MAPK13, ZRANB1, KLF7, TNFSF9, CDKL3, IRX5, KAT2B, HBQ1, VPS13C, CKAP4, MIOS, PSG1, SHH, CDIN1, BRMS1L, PTP4A3, JUN, ANKRD9, SOBP, MAP3K8, MPP7, PKM, STK10, KRT71, KRIT1, SOAT1, SERPINB2, MINDY2, SERPINE1, STRA6, TMEM218, N4BP2L2, KRT13, CDRT4, HSCB, FOXF1, CENPA, HMGN5, RIPK2, SLC37A3, SNX21, RTP3, SLC30A3, RB1, ZNF492, PSME1, CCR3, RECK, PHACTR3, ZNF260, SLC27A5, NKRF, YRDC, TGFB2, SIRPA, TMEM33, LAMC3, DENND5B, SGPL1, PKP1, TYMS, IQGAP3, GPER1, ZNF521, UQCC6, ZHX1, CYP27B1, CMPK1, DENND6A, SH3GLB2, MIA2, CEBPZ, DKK1, OXTR, TMEM158, PARM1, HERC3, SCLT1, ASAP1, AKAP12, KNSTRN, TIGD2, SEMA6B, ZNF540, FOXA3, HR, EEF2K, LY6E, SMUG1, PDSS2, PTPRN2, GNG2, NME7, RPL28, TH, IGFBPL1, PDLIM3, NRIP1, ECT2, TRMT10C, NDNF, PDE3B, IGF1, PRAC2, NFS1, NUMB, NR2F2, L1CAM, DDB2, HSPB8, MXRA7, SLC22A4, H1-6, PLEKHF1, RHOB, PRUNE2, SORL1, HAUS4, PDE12, EPS15L1, H2BC12L, MANSC1, JCAD, FXYD5, HELLS, CIB1, ABCB4, IMPACT, SEMA4D, GATA2, TSPYL2, KCNN4, TM9SF4, TUG1, SYTL1, KDM1B, SFN, NUDT4, KLF13, IMMP2L, SLCO4A1, ZNF675, VAPB, DNTTIP1, FSD1, DCUN1D2, PRSS2, TAF1D, OSBPL3, RAC2, GPR107, AGAP1, PIR, SHMT1, EMP3, ATP1B1, ZNF792, NFX1, CMC1, EIF4B, SLC6A6, COL6A1, CARD8, SLC9A8, ANKRD44, TLR4, RFLNB, WNT11, HLA-G, SPICE1, MGAT4A, NDC80, AMDHD2, CENPM, SFRP5, NT5DC2, MTRES1, ZNF223, PHC2, PLEKHO1, MED23, ISG20, FAM117A, CIMIP2C, TMBIM4, CENPE, NHLRC2, CGREF1, PDZRN3, NT5C3B, NAPRT, CLIP1, NFIB, PAGE5, CORO6, ANO4, KATNAL1, ETV3, INPP5F, TMEM209, KPNA4, CKMT2, SYNM, ECSIT, NTM, SEC14L4, DBH, GKAP1, OXR1, ID2, IKBIP, DONSON, DNAJC12, SLC9A6, CD22, CD33, LARGE2, GCNA, BICD1, MRPL18, NXPE3, GOT1, FRMD8, PDLIM4, MTSS1, GZMA, APOBEC3G, ELFN2, PNPLA3, GJC1, COMMD3, PIMREG, ATP6V0B, RPL37, ILDR2, CDC20B, FIBCD1, POLRMT, ICAM2, RPS6KA2, SAMD4B, ESYT1, SKAP1, NF2, NUP58, ENO2, COL7A1, CD70, ALOX5AP, TGM2, TNFRSF9, UBFD1, TMEM164, F2R, PLA2G7, FZD1, EPB41L4B, FOXQ1, ARHGAP26, ARHGAP17, C5orf63, ELF4, FCMR, VLDLR, VPS29, NTNG2, CARD19, C1orf116, ARPC1B, KCNA6, H2BC3, ULK4, PGAP6, C16orf46, LSM14A, IL15RA, PHLDA1, SCARB2, COL13A1, DISP1, PRR11, ESYT2, WSB2, PRADC1, CALHM3, SIRT4, CEBPA, SCNN1B, EDN3, C9orf85, CLSTN2, TALDO1, MDK, GTPBP8, SLC36A1, ASPSCR1, CAMKMT, LFNG, HSPA2, GIGYF2, EPHA4, PLGRKT, NPC2, PHLPP1, TMED10, RUFY3, PCOLCE2, PRKCE, FHL1, TFCP2, C12orf76, DHFR, DFFB, TPST1, CST5, ZNF488, KIF14, WDR72, LYPD6B, STN1, KLF10, WNT5B, APOBEC3C, NOTUM, ATAD2, LIMK1, MSRA, SPIDR, RAB42, PALM3, CHN1, TMEM45B, ZNF641, GREB1L, RBP1, H4C8, GAL3ST3, PLAGL2, PCNX4, RCCD1, C8orf33, TREML4, TAF10, CHST11, RAB39B, CDX2, CLEC16A, CELSR1, TRPV2, HYCC2, EFNB3, PPP1R3E, PIK3C2B, JMY, ZNF519, SVIP, SKA2, CLCC1, ANGPTL4, CTR9, ARL10, MEAK7, PHETA2, RBM20, CBR3, GAS2L1, CDH6, FOXP1, TLR2, CST4, ACP1, ZNF697, FNBP1, TGOLN2, SAXO6, GAS2L3, CALHM2, RBFOX2, LAPTM4B, ZBTB38, FOXC1, EPB41L4A, USP49, DEF8, MAP3K4, RASL10B, NBPF10, KIF18B, APOC1, PRIM2, PPP2R5A, DLX2, TRIM21, PKIG, RMND5B, EPG5, NIM1K, MAP6, RDH5, SLC1A3, BICRAL, GFPT2, TNC, ARID3A, RNF34, RBM19, MICALL1, BICC1, ADA, IKBKG, MYH7B, SGK1, RTP4, SYT13, SHROOM3, ZNF329, HIVEP3, SLC38A6, MEX3B, TXNRD2, LYPD1, EVA1A, TWSG1, SOCS3, CARMIL1, DYRK4, ATP1A1, BAG1, PARP4, SLC26A2, HJURP, COX16, FGF3, SLC17A9, NNT, IFI27, TLCD5, PREPL, RPP40, EXOC5, NTRK2, SLC16A6, GPCPD1, ANLN, SLC52A3, ARHGEF9, RSRC1, ACSL6, CHEK1, PLXNA1, RIPK4, UNC5CL, KREMEN2, SPRYD4, WDR12, DNMT3A, TOR1AIP2, KMT2A, NOAZFP, HYOU1, MITD1, MSANTD3, KRABD4, ISCA2, PIAS3, PLEKHG4B, BAIAP2, CST6, ZNF286A, DNM3, GPRASP2, LOXL4, RSL24D1, CDH3, LY6G6D, SESTD1, KITLG, PAM, MMD, CCDC71L, BAMBI, ADM, SYT12, METTL23, SMCHD1, PABIR1, PEMT, GSDMD, SINHCAF, MMP19, FAR1, ATP6V0A2, MYEF2, GPR157, SYNJ1, VIM, ZNF385C, HMGCS2, EFNA5, RAB11FIP2, AKAP10, SERPINA5, SMIM11, FZD10, IGF1R, HAUS5, B4GALNT3, GNPNAT1, CNN3, RUNX1, CREBRF, GALNT10, RHOU, PRR7, FBXO2, IFIH1, TIMM22, MAP3K7CL, KDM7A, RCHY1, NFATC2IP, ZNF532, RBL1, EPHB3, CLCN2, CA9, CCDC61, PCTP, SYNJ2, PRNP, ZMAT5, LAPTM5, EBF3, PROX1, CNOT9, LIPG, GPX5, AMPD3, MAPT, KIF6, MOSMO, MELK, PAPOLA, NFXL1, GLT8D1, NOA1, ACSL5, RAB27A, HLA-C, SCD5, TREM2, SHCBP1, NUSAP1, NDUFAF5, HUNK, HLA-F, ABHD11, APBB2, XRCC4, N4BP2, UGGT2, CD109, OPN3, MXI1, RIPOR2, NKD2, MSX2, PRIM1, MUC16, BNIP3L, ATPAF2, TMEM72, ME3, GALNT11, NOS1AP, CLIP4, ERRFI1, UPF3A, DDHD2, NF1, AKIRIN2, FOXF2, GPALPP1, C1GALT1C1, SSBP2, NXPH3, GCHFR, SFR1, PREP, DNAJC22, MRAS, COL1A1, URGCP, KIF15, CHMP4A, RPS6KA3, ASIC1, RILPL1, DTWD1, HBE1, C4orf46, HEXB, JKAMP, OGDHL, MAT2B, AGFG2, PALS1, POPDC3, MCM8, FOXN3, FADD, PSMB9, NCAM1, UBE2E3, BTRC, FRYL, KIF4A, TMEM98, UBE2D3, BMPR1B, SEC11A, HLA-A, UNC13D, AGTRAP, DGUOK, NR3C1, CRMP1, MICB, MCRIP2, SOX12, ZNF738, CYBC1, SLC15A4, NFU1, ABHD12, ZC3H6, MGME1, GPR155, DMAC2L, PPOX, PRP4K, COX7A2L, KDM5B, NFATC2, MFSD2A, SH3TC2, SPAG16, GPD1L, POP5, EEF1A2, KCTD2, TUBG2, MACF1, THOC5, CUX1, TMX4, NMT1, ALDH16A1, CDCA3, KCTD15, OSR1, PLEK, FARP1, LTBP3, NAT16, ZNF557, RAB30, S100A13, RASA4, UBE2L6, PRKAB2, KMT2C, EPB41L5, MAVS, ASXL2, HDHD2, CDCP1, TRIM32, SCARB1, VRK3, CNIH3, ZC3H8, NELL2, ERO1A, RALBP1, XIAP, SLC13A3, C3orf52, PAG1, NPNT, TXNIP, SHB, PCDH1, FGD5, CLDN1, COQ3, ZNF395, RWDD4, HERC5, CLMN, ITGA6, CHST3, PAX5, NGFR, GTSE1, ATP6V1D, SLC1A2, TXNDC9, PLAC1, CSRNP1, TPD52L1, STK17A, H2AC6, SALL4, HMMR, CLGN, MECP2, GNL1, SLC25A51, RASSF10, MPHOSPH9, LHX6, DNAJC21, GABRA3, ZNF143, DLX3, DESI1, AURKB, MAF, PGAP2, PLP2, HMCES, FZD7, TMEM107, ATXN7L1, F10, HERC6, TMT1B, CELF5, PDCD4, MSRB3, ACVR2B, BLOC1S1, CRYBA2, SPARC, RPL35A, FGFR1, SLC25A37, KRT74, TEX19, CYP2U1, PDHX, BIN1, HLA-DQB1, WASF3, SMAD2, POR, LTO1, EGFR, HPCAL1, LGR6, TBC1D4, UGCG, DOK7, APOBEC3B, UBE2C, LMO2, PTPRE, KIF20A, KDELR2, ATP2B4, GTF2IRD2, HLA-B, LMAN1, MCTP1, OMA1, EMSY, S100A3, DLL3, STMN3, MED31, KIF5C, QSOX1, HMGN3, UACA, GDE1, MIMS1, OR2B6, MAPK8, CCHCR1, CDC50B, LGMN, SOX6, IRAK2, RASSF5, KMT2E, MYO3B, ZNF22, ACACB, H2BC11, UQCRC2, GNAL, ZBTB18, PFKFB4, DOCK5, LIX1, DNMBP, METTL9, ETV6, ACTR1B, DOCK11, NXF1, SP6, NLRP11, TRIM33, RPS28, SGCD, MKI67, TIRAP, HYAL1, RBP7, NATD1, FRAS1, PABIR2, TBCE, CREB3L2, POU6F2, GZMB, TIMP3, ENC1, TMEM132A, APPBP2, SNX24, NEK6, GID4, ISM2, FBLN1, ZNF234, ZSCAN5A, CNTNAP3, GMFG, TEP1, RASGEF1A, CENPF, RHOQ, DBNL, DLC1, KLK6, APAF1, KDSR, DENND4C, ZFYVE19, MAGI2, PDGFC, CMTM6, TMEM255B, BTBD3, NUF2, SERTAD2, TMPO, ARNT2, UNK, NFYB, NUDT5, VEPH1, TPPP3, PDP1, H2AC14, TNFAIP2, CRYBA4, NIBAN1, ZBED11, CX3CL1, TMT1A, LIN54, SLC25A30, PLPP2, IL20RA, ARID1B, PCDHGA3, UQCC1, RPH3AL, TMOD1, RETREG1, CCNB1, GAS6, CEP70, ZNF518A, CDK8, ITGB8, MN1, NBEAL2, HEY2, CEMIP2, OLFML2A, MTRF1, MYO5B, CAPRIN1, FGD6, NDE1, SOX4, FN1, SPECC1L, PKD1L2, DPYSL2, CDIPT, APOE, HNRNPLL, HELZ, PAPLN, ERICH1, H2AC13, ARHGAP18, ADGRG2, CARD10, TK1, TRPM6, INVS, MFF, STAU1, AMIGO2, ELL2, SOX7, TIMP2, SAV1, CAMSAP1, DRAXIN, LYPD6, FBXO6, RIPK1, GALNT18, ASB3, PARL, ITGB1, PHYKPL, MAFB, LHFPL6, SYTL4, RASL11B, S100A5, CENPI, CHST13, PRSS50, FLAD1, PITPNA, FAT1, PCSK5, PACC1, ZNF74, FAM169A, CNOT6, KNL1, FAM168B, SNX8, CRY1, TES, TCFL5, TAP2, ROR1, SRSF4, MAPKAP1, PRELID3A, ST6GALNAC6, B3GALNT2, HMGB1, LIMD1, FUT1, ZNF700, FMNL3, NFATC3, VPS13A, RBM12B, FILIP1L, PRSS3, ACTR3C, YEATS4, PRCP, NT5DC1, TNFRSF11B, NPAS2, SMARCA1, DCLK1, KLRG2, FUT8, FGF13, THUMPD1, DCHS1, DACT1, NKD1, LNPK, HOXC5, DIXDC1, ZNF318, BBS7, WFDC3, PSTPIP2, ZNF708, GTF2F2, HNRNPH3, BID, SPAG1, DGAT2, IL10, PRR13, CASZ1, MARCHF3, AKIP1, C18orf54, TMEM52B, ARRB1, SIK3, HOXA11, NT5C3A, NMT2, MED6, ZAP70, BPGM, SLC25A18, DNAH3, MT3, TSPAN12, RYR1, POC1B, SCAPER, TEX15, ABHD13, CCDC40, MEGF10, SIN3B, ABAT, ALG10, B3GALT5, QPCT, ACSS1, UTRN, FANCA, P2RY2, DLG5, ARHGAP8, UCN2, ZNF92, PGD, KIF1A, EML5, E2F7, ACYP1, PTPRS, ZNF101, CDKN2C, LGALS8, DCBLD2, UBASH3B, HMGB3, LRP11, SNTB2, GNAI1, IL15, ATP8B3, LOXL2, GTF3C4, SNRPE, RABEP2, MYO1D, TOR2A, EPS8, LY96, BTBD19, RCOR3, IGSF21, ZNF827, ASB1, ASPRV1, ABLIM1, IFT80, ACAD9, ARMCX5, VAT1L, UBE3B, TRDMT1, SLC25A4, SHC1, CTNNAL1, SAP18, MTIF3, EEF1AKMT2, ADORA2B, S100A14, NLK, RPL13A, ABTB3, CCDC3, MGST2, RPE, ZKSCAN2, CDC42EP4, SLC20A1, RAMAC, CEP55, BORCS8, CHAC2, HIBADH, PRIMPOL, OLR1, RSU1, FAM81A, PTPRZ1, IL17D, UGDH, SLC25A36, LIF, PSMB10, CCNA2, SPTB, TFE3, SNAP25, DIPK1B, MAGI1, SHOX2, NOG, SHISA2, COX19, LCOR, ANKRD37, SLC16A4, CXCR4, KLHL27, NSUN5, ZNF853, PDK4, PSD4, KIAA1755, SFT2D2, NEK11, TM4SF1, KIF23, JADE1, ABCB9, TSNARE1, KDM2A, ANKRD10, MVB12A, PDE4D, F13A1, CCDC6, VMO1, ABCC8, SLC7A8, BLZF1, ANKRD28, BOD1, SH2B3, NME3, C3, GORASP2, BLVRA, PPP2R5C, FBXW8, RIBC2, KCMF1

Column: 1471-2164-15-74-S1.xlsx-DLD1_SW480_only-gene
Genes (131): DCAF4, MYEOV, PWWP2A, ABHD6, CD44, TAPBPL, HFE, RNF44, FNIP2, CCNO, RAB3B, SFXN4, MBNL1, PPP2R2C, BAD, ACTR3B, MEGF9, TINAGL1, KCNJ8, ZNF148, TFAP2C, RCL1, HPCAL4, BST2, FHL2, NREP, SBF1, THBS1, LYST, RORA, SAT1, IL13RA1, NACC2, PTGR1, HAS2, TRERF1, ADAMTS19, ADSL, ITPRIPL2, NEDD9, AP1S2, TXNRD1, PRR15, ISM1, ID1, LPGAT1, OTUD1, ENSA, SLC7A2, NTN4, MCOLN2, SLC44A1, CTDSPL, LRRC75A, FGF18, GAD1, SNRK, DAAM1, SLC4A8, WDR20, CCNB1IP1, ARF6, KIAA1671, BCL2L15, SUSD4, CD9, BDNF, IMP3, TFB2M, KHNYN, ABR, NIBAN2, KLHDC2, TAB3, NME1, SLC16A10, RPIA, TNFRSF19, WFDC9, NIFK, PDCD2L, AIF1L, MAOB, ZNF846, ENPP4, PLCE1, KRT15, SMPDL3B, AFAP1, MEIS2, DMXL2, KIF9, CR2, CFLAR, RSL1D1, PLD6, ALDH3A2, IRF1, MATR3, KATNB1, APOL6, CD83, NLE1, CDK19, B3GNT3, NOP2, GJA3, KIAA0232, SLC2A3, PIK3AP1, SVIL, DPYSL3, SCNN1A, RAP2B, SDC4, RBPMS, SPTLC3, SMPD1, TPM4, NPTX2, TBC1D9, BEGAIN, RABEPK, POLR3G, ARMC8, PTDSS1, CXXC5, SLC6A16, SLC9B2, ABCB1, SLAIN2

Column: 1471-2164-15-74-S1.xlsx-DLD1_LS174T_only-gene
Genes (579): ALDH1B1, RGMB, PSMG1, VPS37B, PASK, NOP16, VPS9D1, NR2C2AP, TRIM31, ZNF575, MCM5, CCNG2, DDX60, RAP1GAP, TTC39A, TSR1, SPPL2A, ZNF511, CLTB, TP53I3, BYSL, CHMP2B, FAM114A1, ROR1, PRSS3, PARPBP, EZR, TSPAN3, OSBPL7, CLIC1, PA2G4, NAT10, CEACAM5, LGR4, RPA2, CLIC3, PDE7A, POLD1, HDHD5, DHRS9, OAZ3, MYO19, ZG16, SLC12A2, TTC39C, CDH17, STARD10, RAB11FIP3, MCTP2, NOC2L, FBL, FXYD3, MCM6, PDE8B, TMEM140, BDKRB2, YPEL2, TTC27, ENC1, TFAM, YPEL5, ERP27, PPIF, IFITM10, TRIM22, NUFIP1, RRBP1, PPM1L, EPG5, TP53INP1, ASAP3, TFF1, IL27RA, MARCHF2, SLC9D1, MYB, RBFA, PPP2R5B, INAVA, ARF4, SLC19A1, POLR1E, CD24, TMEM52, GK3, INSIG2, INTS13, HGD, ZNF467, H2BC12, PLPP1, SLC44A3, GGT6, DNAJA3, EXT1, SOX4, MRPL16, WIPF2, HERC6, KLF3, TMEM120B, NOSTRIN, PDE4D, PTPRR, OPTN, FAM149B1, ISG20, VSIR, SLC35F2, NDFIP2, EXOSC2, AKR1B10, NOLC1, EARS2, CDCA7, NT5DC3, PROM2, TMBIM1, NAA25, CHM, EIF4EBP1, PAK1IP1, PSMG4, SORBS1, CTPS1, MINDY3, FGFRL1, AKIRIN1, MEF2C, CDK4, SIDT1, CDK5R1, PTPRH, ADAT2, NUDT4, TNIP1, SAMD9, C1orf198, CPOX, CLDN2, MXD1, TMEM268, COXFA4L3, PLXNA2, LYAR, CHRNB1, NFKBIZ, IPO4, SPATA20, EXOC6, FRS2, RNF166, GPR39, GINS2, GJB2, SRPK1, GM2A, PRR15L, GIPC1, MSH2, PDLIM2, PEX3, TAF4B, RAB3D, CREBL2, TIMELESS, CMSS1, SH3BGRL2, RHBDF1, CCDC138, SHROOM3, MRTO4, OASL, NT5C2, CDC6, S100P, LAMC2, SHOC2, H2BC5, SCIN, CEACAM6, NDUFAF4, SERINC2, SPDEF, UTP25, COQ10B, CTNNA1, PPAN, MCMBP, UNG, ATG4A, SEMA3B, DST, LRATD1, LPAR5, MRPS2, PDSS1, OPN3, LGR5, SSH3, BAIAP2L1, S100A14, APPL2, MFAP3L, PTK6, ACOX1, KRT20, NOTCH2, SLCO4A1, AKR1C1, ATOSB, NAP1L1, PFAS, MCM2, POLR1G, GCAT, SYNCRIP, SAP30, TP53INP2, RHPN2, MRE11, MTMR2, CYP4F11, FLNB, IFI27, AQP3, BTBD9, WIPI1, MRPS26, SQSTM1, FFAR4, MTERF3, PLSCR4, CORO1B, GALNT1, FMNL2, FRMD3, CAPN9, CYP4F2, CDT1, SLC35A3, MFSD1, TFF3, PPARGC1B, TMEM135, HBEGF, RAB18, NOP56, POLR1B, PTPRF, ANKH, TSFM, AARSD1, SUV39H2, PPRC1, EHF, ITGB3BP, RAB11A, EXOSC5, SDCBP2, ALDH3B1, OAS1, GALNT2, REG4, TEAD4, BTC, RNF103, GCNT3, NUDCD1, ACER3, ANGEL1, DUSP8, ETHE1, SMPDL3A, KIF13B, DPP4, SH3RF1, F11R, BRIX1, BMPR2, CC2D2B, BLM, EEIG1, SLF2, HIKESHI, ALDH3B2, WWC2, C1orf116, PDCD11, SLC29A3, ITPR2, GSTA4, ATP10B, PCID2, ZNF367, GK, DUSP10, AGR3, PLXNB2, TEAD2, DTL, ARHGEF37, GGCT, C4BPB, CYSTM1, SMARCC1, ANAPC7, BMP4, IL1RN, PTP4A1, PLAC8, EPB41L1, CCDC86, CYP4X1, DPP7, CASD1, IP6K2, RAB25, RTKN2, CCNYL1, CAPG, RNASEL, TRANK1, GSKIP, GAR1, BOP1, HAUS5, STXBP6, KDM5B, ALS2CL, SLC37A1, DYNLT3, CORO2A, ANXA11, PRSS22, SLC25A20, PKIB, CDK6, CHDH, SLC44A4, HELLS, RIGI, ATL1, IDS, C1orf21, KBTBD6, S100A16, NUCLEOLIN, NHP2, TMEM45B, C12orf75, UAP1L1, DNAJB14, GINS3, KLF6, NEU1, UTP20, METTL3, MAP7, LIPH, ARL4C, RARRES1, MARS2, NOL11, MMP28, SUPT16H, C2orf72, UTP4, ZNF264, F2RL1, RNASEH2B, TRPM4, PAAF1, CHCHD4, RUBCNL, RND3, TBCD, CLDN4, B3GALT4, KIF1B, DDX18, ARHGDIB, ARL6IP5, TRIQK, ILDR2, IFIT2, LIMA1, MUC5AC, VILL, IRF9, MECOM, SACS, PAG1, ENTR1, MAN2B2, NUDT3, GPCPD1, CTTNBP2NL, MRPL50, UHRF1, RRP9, KCNQ4, ECHDC2, POLA1, ACSF2, CUEDC2, EPAS1, IL1R2, CCRL2, LAMB3, GPATCH4, TRAPPC14, IQGAP1, BRCA1, MTFP1, AKR1C2, PLCD3, NUDT15, TGFBR3, LRP12, RAB11FIP1, RNF138, TMEM61, LFNG, SRR, TANK, KANK1, FBLIM1, TMEM106B, TOM1L2, GAREM1, SEH1L, PRIM1, KCTD10, LEF1, ASAH1, NOP14, NAV1, SUSD1, MRM2, RAB8B, HIPK2, XTBD1, LAMP2, ACAA1, H4C3, TGFB2, ST6GALNAC1, ARL14, GRAMD2B, ABAT, HMGCS2, CDA, ALAS1, IL33, CAPN5, RSAD2, CMBL, NDUFAF8, ZBTB7A, SHD, IL17RB, MAPK3, PLA2G4A, MCM3, PPP1R3B, SEC23A, H3C10, SLC9A1, B3GNT5, NUP35, FBXO5, MYLK, GNAQ, VIPR1, LXN, ENPP5, PPARA, LGALS4, FANCA, SOX9, SRGAP1, STAP2, STS, EXD2, WDR5, PLS1, SYNJ2BP, TNFSF10, VASH2, STX12, ELL2, GATA6, SLCO2B1, IFI6, ZBTB7C, MLLT6, AGR2, CD177, PI3, MALT1, CYB5B, LGALS3, FAM162A, TMED4, PALD1, BAZ1A, NCOA3, TESC, SLC7A11, PLS3, BCAS1, KRT19, SETD6, AUTS2, ING5, IL10RB, NR3C2, MT1X, CYP26B1, IFIT1, RP2, PUS1, DDX11, UNC13B, EIF3B, CEP68, SACK1E, BRIP1, ARRB1, SLC39A8, NHERF1, RUVBL1, NUP160, EGF, MFSD6, OAF, TERT, ACSL1, RHOF, C4orf46, H2BC12L, PDXDC1, MANEAL, MVP, ADISSP, BRCA2, KCNK5, PPP1R14D, FASTKD4, KLF5, ISX, TP53, MSH6, HIGD1A, BCL3, TRIM29, ISG15, PMS1, USP13, FBRSL1, TSKU, UGDH, SECISBP2L, TBC1D4, RAB27B, WDR26, URB1, SLC5A1, CPT1A, CDC42BPA, SLC22A23, ASAP1, EEF1E1, DIXDC1, WBP1L, SSRP1, MORC4, AK2

Column: 1471-2164-15-74-S1.xlsx-SW480_LS174T_only-gene
Genes (468): PPM1F, CALB2, UPF3B, C1orf226, ETFDH, SPG11, SGPP1, PATJ, NRARP, ZNF496, CAP2, LOXL3, ORMDL2, TTC12, PMEPA1, ZCCHC14, SLC35B3, WDFY3, METTL27, CRIM1, IFITM2, AOPEP, TATDN2, GDA, GDF15, KIFAP3, KIAA1217, CST2, LAMA3, TCIRG1, NGEF, TRAPPC13, CTBS, ROCK2, PXN, KLHL8, PNKP, CSRP2, IGFBP6, AKT2, TVP23B, ZMYM6, RMDN1, SPRED1, CITED1, WDR13, FAM222A, TRIT1, SLC25A19, GCLC, MSN, PRPF4, SLC67A1, ASB9, PRKAR1A, SLC7A5, C6orf120, TSPAN8, ADD3, SERPINB8, DSE, RABGAP1L, AREG, CCND2, MOSPD2, ERMAP, FGF19, PSMD11, PSEN2, GRPEL1, PAOX, GLS, PIGB, CERS6, FRMD5, ITPKA, PLAT, ALS2, SOS1, RAVER2, ANO6, MYL6, ASNS, PDZD8, CAST, STX4, WWTR1, CPPED1, CST1, VPS4B, RCN1, TGFA, GPX8, RPL13, ASPNAT, EXPH5, MBNL3, GAL, LPL, LZTFL1, AGA, ROCK1, ITGB4, STAT1, GALE, INO80C, LACTB, CEP78, TSEN54, MCFD2, TNFSF15, ANAPC16, KPNB1, NDUFAF3, AXL, ARLN, SH3GLB1, RNF8, GOLGA7, PLPP6, TRADD, OSBPL10, JRKL, HPGD, AMACR, MTARC2, DCXR, RAB29, PHLDA2, EFR3B, PICALM, FOS, PDZD11, FRAT1, JAG2, PSMB8, CDKN1C, INHBE, VCL, DLX1, TOP6BL, TCF12, KIF21B, SOS2, SF3B3, HSD17B6, PLK2, PHYH, ZFTA, XPNPEP3, RTN4, FAM114A2, CNPY3, INPP4B, PLAUR, KRT75, HMGA2, SULT1C2, RAP2C, SIMC1, HES1, ZNF226, FBXO9, PROSER2, TNFRSF12A, NAAA, IRS1, SYK, PDZD2, AFF4, TSPAN4, CYP3A5, BCCIP, KREMEN1, RNFT1, ADRA2C, CAT, PIGV, NSMF, BIRC2, EREG, GTF2A2, AGPAT5, HEXIM1, WT1, ACOT8, CAMK2N1, SERPINB1, UBLCP1, C4orf33, GGH, CPT2, FNIP1, HEXA, SNRNP70, AHRR, BLCAP, PATZ1, SLC3A2, TCF3, SDCBP, PSMC2, DLX4, BCAR3, GMPPB, TMCC1, HAS3, CHD7, SLC6A8, RCN2, DSTYK, SLC1A5, PRSS33, PRRG1, LCN2, H2AJ, B4GALNT4, PYCR1, FOXA2, LRPAP1, NQO1, XPO5, SORBS2, ITPRID2, CTSA, PYCARD, ERN1, MCTS1, SELENBP1, MTARC1, MGAT4B, GNG12, FKBP1A, ATP2C1, S100A2, NUDT7, MED7, CHCHD7, CRABP2, PROS1, CYB5A, HRH1, LYZ, CFAP92, ST3GAL1, TBC1D2, C18orf32, DDN, TMC6, SERPINE2, GMPPA, AFG3L2, TGFBR2, RGS3, ACTA2, LGALS1, PJA2, COL2A1, OSBPL2, TMEM116, PARVA, TSPAN5, B9D1, OSBPL6, PAPSS2, MTUS1, ACOX2, SERBP1, SH3RF2, HEBP1, SAR1B, OTULIN, MIGA1, SLC17A5, ATL3, YAP1, TCF7, CYFIP2, DUSP4, METTL16, FGFR4, SNAPC4, ANXA3, SLC25A15, ALDH3A1, CASP4, NOTCH1, PDE6D, ARFGAP3, EXOC7, CELF1, RBM3, KLHL35, ABRAXAS1, ZNF45, BCL9L, SYT7, FAM110C, CAV2, PCIF1, CELSR2, ZFYVE26, SP100, DIDO1, PDLIM5, TAX1BP1, PPP3CA, ATF4, ADAMTS17, PRKAG2, UQCR11, KANSL2, ASAP2, ARID5B, ARG2, DNASE1L1, AQP11, VPS28, DPEP1, RUNX2, RO60, RDH10, GCDH, EHHADH, PARD6B, ACAP2, NOL3, IFITM1, MYCL, SLC25A24, SUMF1, SIAE, CACNA2D4, PRRC2B, SDK1, NMNAT1, GIT2, FBXO31, EFNA4, PTPN21, DUSP6, TPP1, SCRN3, SLC22A5, PRR3, ICA1L, DHRS2, SKAP2, P4HA2, GSAP, ARHGAP45, ANKS6, GSTK1, PLAAT3, IFITM3, SP5, ZNF91, TRIM6, NR1H3, GNPTAB, HEMK1, LMNA, HNMT, HES6, RXYLT1, FERMT1, MARCKSL1, THAP12, OTUB2, TSPAN9, NMI, NXT1, PLSCR1, REEP1, INTS15, PPARD, CKB, FBXO45, CACNA2D2, RIT1, CAPZB, GTPBP2, MED28, EIF2AK1, SNRPA1, TSPAN33, ZMIZ1, ZNF275, SEC14L1, PEX11B, NEDD4L, TRIM4, ODC1, DKK4, DTX3L, MOV10, ABCF2, MSX1, MESD, FER, TRIOBP, ASL, LAMB1, MAT2A, WWC3, SPA17, SDHAF4, LATS2, LACTB2, RPUSD3, ATG16L1, RRAS, ATP6V1G1, RNASEH2C, GLRX, DDAH2, SNX9, THUMPD2, DAZAP2, CAVIN3, KCNAB2, VPS25, LBH, DCUN1D5, PDZK1, STING1, HOXB7, TMEM167A, ST6GAL1, TMEM219, HSD17B2, STX3, CPEB3, ITGB5, SH3PXD2B, ARHGAP32, UBAC1, PTEN, PDLIM1, H3-3B, R3HDM2, SERGEF, MYH9, CAMKK2, SPSB2, SERPINA1, TTPA, MEX3C, TCEAL1, DACH1, EMC8, ZNF70, B4GALT5, SELENOI, MAK16, SLC25A33, ST7L, KLK10, MTHFD2, RERE, DCUN1D1, MPP1, TIMP1, SLC29A1, PTCH1, INPP1, CFL2, EPOP

Column: 1471-2164-15-74-S1.xlsx-DLD1_SW480_LS174T_only-gene
Genes (184): GLS2, MARCKS, ITM2C, CCDC9B, MYC, SLC5A6, MICAL2, UBE2H, HSD11B2, RBMS2, TIMP4, ARHGAP42, SQOR, QSOX2, CEACAM1, CTNND1, MUC13, DENND1B, ADCY3, B4GALT1, NAT1, LDLRAD3, TCF7L2, GULP1, WDR74, PARP9, PPARG, HSPA1A, KRT80, SKP2, FAM216A, FNDC3B, GPRC5A, DUSP5, TRIM38, CEMIP, TRAPPC6B, THSD4, CLIC5, STAM2, SORD, SMIM14, USP32, BCS1L, ATP7A, NCR3LG1, TFF2, PXK, NET1, AHNAK2, STYK1, TOB1, LMO7, MEX3A, BCL10, CD59, RBM47, NDEL1, RFC3, CDC25A, EDAR, CHD9, HGSNAT, NAV2, TMEM97, SEMA3F, ECE2, LPP, KRT7, COQ8A, PAICS, PLAAT4, UBE3D, FGF9, EHD1, TSPAN1, RAB2A, TMEM139, DKC1, KRAS, NT5E, KLF4, GALNT6, MALL, ECH1, SNU13, LRP10, SBSPON, OSBPL1A, DHX33, EMP1, TXLNG, RNF43, TDRD7, BCL11A, NCEH1, IQGAP2, YWHAZ, SLC41A2, SPINT1, SGMS1, SLC16A5, ASPH, DDX20, GBP3, ASCL2, TAX1BP3, MYOF, SH3KBP1, S100A10, TMEM92, IFI35, BCL2L13, NAV3, PLEC, ELF3, GALNT7, MLPH, RDX, TNS3, TPM1, POLD4, FXN, SPTBN1, ZYG11B, SPRY2, DUSP3, CDKN2B, SPATS2L, FZD5, AXIN2, FKBP7, OSTM1, IFIT3, ADGRG6, LAMTOR3, ZNRF3, TMEM177, ABCC3, DEPDC7, LEPROT, PLD1, GSN, ITGB6, CAMK2D, MACROH2A1, CTNNB1, MGLL, GNE, TEX10, DHRS3, LDLR, TJP2, C19orf33, ARHGAP29, KLHDC7A, TMEM87B, SLC35D2, PLLP, MCAM, VSNL1, EFNB2, RNF19A, YIPF5, ITGA3, ITFG1, AKR1C3, S100A6, RUFY2, TMEM80, MDN1, PDE9A, APCDD1, KLHL29, GEMIN5, CAPN8, CSTF3, CAPN2, AHNAK, BCL2L11, SCLY, PSD3, KCNJ5, CYSRT1
